Paper: PMC8892752
Source: Rummagene, which extracts columns of genes from supplementary tables. Genes are given as human symbols even where the study used another organism, and not in the table's order.

Column: 12906_2022_3530_MOESM2_ESM.xlsx-Sheet1-Gene
Caption: TCGA, we identified HCC-related targets, of which 380 DEGs were obtained from GEO and 4**2**  Additional file 2: Table S2. Detailed information of 358 disease targets
Genes (120): AADAT ACAA1 ACADS ACSM3 ADGRG7 ADRA1A ALDH6A1 ANGPTL6 ANLN APOF ASPM AURKA BCO2 BUB1B C1RL CAP2 CCBE1 CCN1 CCNA2 CCNB1 CCNB2 CDC20 CDCA5 CDK1 CDKN3 CENPF CENPW CEP55 CETP CFP CKAP2L CLEC1B CLEC4G CLEC4M COL15A1 COLEC10 CRHBP CSRNP1 CXCL12 CXCL14 CYP26A1 CYP2B6 CYP2C19 CYP2C8 DBH DIRAS3 DLGAP5 DNASE1L3 DTL ECM1 ECT2 EGR1 ESM1 ETFDH FCN2 FCN3 FLVCR1 FOS FOSB GADD45B GHR GINS1 GNE GPM6A GSTZ1 HAMP HJURP HMMR IGFALS IGFBP3 IL1RAP INMT KCNN2 KDM8 KIF14 KIF20A KIF4A LCAT LIFR LYVE1 MARCO MCM2 MCM6 MDK MELK MS4A6A NAT2 NCAPG NDC80 NDRG2 NEK2 NPY1R NUF2 NUSAP1 OIT3 PBK PBLD PLVAP PRC1 PTH1R PTTG1 PZP RACGAP1 RND3 RNF125 RRM2 SACK1D SOCS2 STAB2 TGM3 THY1 TIMD4 TOP2A TRIP13 TTK UBE2C UBE2T VIPR1 ZIC2 ZWINT

Column: 12906_2022_3530_MOESM2_ESM.xlsx-Sheet1-Gene_1
Caption: TCGA, we identified HCC-related targets, of which 380 DEGs were obtained from GEO and 4**2**  Additional file 2: Table S2. Detailed information of 358 disease targets
Genes (119): ACSL1 ADH1A ADH1B ADH4 ADH6 AFM AGXT2 AKR1B10 AKR1C3 AKR1D1 ALDH3A1 ALDH8A1 ANXA10 ASPA ASS1 AZGP1 BCHE C6 C7 C8A C8B C9 CA2 CD1D CD5L CNDP1 COL4A1 COX7B2 CPED1 CTHRC1 CXCL2 CYP1A2 CYP2C9 CYP39A1 CYP4A11 CYP4A22 CYP4F2 CYP4V2 DCN DMGDH EPHX2 ESR1 F9 FBP1 GCDH GPD1 GPR158 GRAMD1C GYS2 HAO1 HAO2 HBB HHIP HOGA1 HPX HSPB1 ID1 IGF2BP3 ITLN1 IYD KBTBD11 KLKB1 KMO LCN2 LPA LY6E MAGEA1 MAN1C1 MAT1A MBL2 MFSD2A MT1E MT1F MT1H MT1X MT2A MUC13 MYOM2 NNMT NQO1 OLFML3 PAGE4 PAMR1 PCK1 PEG10 PHGDH PLAC8 PLG PON3 PROZ RAD51AP1 RBM24 RCL1 RDH16 RDH5 REG3A ROBO1 S100P SFN SKAP1 SLC19A3 SLC22A1 SLC25A47 SLC38A4 SLC7A2 SPP1 SQLE SRD5A2 SSX1 ST3GAL6 STEAP3 SULT1C2 TBX15 TDO2 TFPI2 TPX2 TTC36 UBD UROC1

Column: 12906_2022_3530_MOESM2_ESM.xlsx-Sheet1-Gene_2
Caption: TCGA, we identified HCC-related targets, of which 380 DEGs were obtained from GEO and 4**2**  Additional file 2: Table S2. Detailed information of 358 disease targets
Genes (119): ABCA8 ACADL ACOT12 ACSL4 ADAMTSL2 ADH1C ADORA3 AKR7A3 ALPL AMDHD1 APOA5 ASPDH ASPG ATF5 BBOX1 BGN BHMT CCL20 CDA CDHR2 CFHR3 CHST4 CLRN3 CNTN3 COLEC11 CPS1 CRP CYP2A6 CYP2C18 CYP2E1 CYP2J2 CYP3A4 CYP3A43 CYP8B1 DPT EGFR ENO3 FCGR2B FETUB FGFR3 FLT4 FREM2 FTCD FXYD1 GABARAPL1 GADD45G GCGR GCKR GLS2 GLYAT GNMT GPC3 GSPT2 HABP2 HBA2 HDAC1 HGFAC HPGD HRG HSD17B13 IDO2 IGF1 IGF1R IL13RA2 JCHAIN KDR KIT LECT2 MET MFAP4 MT1A MT1G MT1M MTTP MYCBP OGDHL OTC PDGFRB PDK4 PGLYRP2 PHYHD1 PLGLB1 PON1 PPARGC1A PPP1R1A PRG4 RSPO3 S100A8 S1PR1 SERPINA4 SFRP5 SHBG SLC10A1 SLC13A5 SLC27A2 SLC27A5 SLC39A5 SLC6A12 SLCO1B3 SMIM24 SMPX SPINK1 SPP2 SRPX SRXN1 SSRP1 STAT3 STEAP4 TACSTD2 TAT THRSP TKFC TMEM45A TNFRSF10A UGT2B10 VNN1 WDR72 XDH ZG16

Column: 12906_2022_Article_3530.nxml--Genes
Caption: target gene. The primers used in the PCR were synthesized by Shenggong Biotech (Table **1**)  Primer sequences for RT-PCRGAPDHReverseADH1ACDK1EPHX2SRD5A2
Genes (5): ADH1A CDK1 EPHX2 GAPDH SRD5A2
